Source: Rummagene, which extracts columns of genes from supplementary tables. Genes are given as human symbols even where the study used another organism, and not in the table's order.

Genes (22): CSK, EGFR, FAF2, GPX4, MUL1, OTUD5, PPM1A, PPP6C, RNF115, RNF26, RNF5, ROS1, SYK, TRIM13, TRIM29, TRIM32, TRIM38, TRIM56, TRIM7, ULK1, USP13, USP21
Column: fimmu-13-888147.nxml--PTMs
Caption: basis, PTMs of STING are gradually discovered, especially carbonylation, ubiquitination, SUMOylation, deubiquitination, glycosylation ( **Table 1**)  PTMs of STING and associated study modelsphosphorylationCSKEGFRSYKULK1PPM1ASHP1PPP6CPTPN1/2GPX4RNF115TRIM56UBXN3BMUL1TRIM32AMFR/INSIG1RNF90RNF26TRIM29TRIM30αTRIM13OTUD5TRIM38USP21USP20/USP18USP13RNF5sGAGsROSpalmitoylationNO2-FAs–K63-linked deubiquitinationK6/K11/K27/K29/K63-linked depolyubiquitination

Paper: PMC9120648
